Gene lists read by software from the paper's tables and supplementary files (Rummagene). Names were converted to human gene symbols, whatever the organism studied; row order is not kept.

Genes (5): DSG2 EPHA1 CR1 SORL1 CLU
Column: Data_Sheet_1.docx-4-dbSNP_genes

Paper: PMC12075267
